Source: Rummagene, which extracts columns of genes from supplementary tables. Genes are given as human symbols even where the study used another organism, and not in the table's order.

Genes (7): C4A C3 C7 C5 C9 C6 C2
Column: foods-12-03430.nxml--Sample
Caption: were used to analyze the microbial diversity during the fermentation of Shanxi aged vinegar. **Table 2**  Bacterial and fungal alpha diversity indexChao1 IndexC0C1C2C3C4C5C6C7C8C9

Paper: PMC10528154
